Paper: PMC11988152
Gene lists read by software from the paper's tables and supplementary files (Rummagene). Names were converted to human gene symbols, whatever the organism studied; row order is not kept.

Column: animals-15-00999.nxml-Table_1-Genes
Genes (5): MT-CO1, MT-ND2, MT-ND4, MT-ND5, MT-ND6
